Paper: PMC9500315
Source: Rummagene, which extracts columns of genes from supplementary tables. Genes are given as human symbols even where the study used another organism, and not in the table's order.

Column: fbioe-10-950839.nxml--Unnamed_0
Caption: aspect ratio, volume skewness, and tetrahedral collapse indices were inspected following the mesh mapping; **Table 3**  Mesh quality inspection criterion and the percentage of fair-quality elementC2C3C4C5C6C7T1T2
Genes (6): C2 C3 C4A C5 C6 C7
